Gene lists read by software from the paper's tables and supplementary files (Rummagene). Names were converted to human gene symbols, whatever the organism studied; row order is not kept.

Genes (455): APEX2, MAP2K6, PSMA5, TRMT2A, ZNF571, ANXA13, FAM178B, NEK11, RBBP8, TAOK1, PEMT, PIGK, BARD1, KLF11, DCTN3, DACT1, MAEA, PBK, SALL1, SERHL2, ARFGAP2, TSKU, GPR35, PSMB4, SRRM2, R3HDML, CD207, POLR2F, ABTB1, SF3B3, CHCHD5, SUPT6H, WWP2, MEPCE, PI4K2B, UCK1, PAFAH1B1, ZNF490, INTS2, FRAT1, PRPF6, PGD, FDPS, PGAM2, SH3BGRL3, NAGPA, ICE1, RNF115, MTCL1, SF3A2, RNF44, PLCL2, STK16, MLNR, POFUT1, ISCU, SNRPD2, CCDC134, POLR2E, SNRK, PTGFR, PTPN22, RRP15, TMEM161A, OPN1SW, ROR2, CLK2, MED28, CCNYL1, RECQL4, GPR21, MED1, DDA1, RUVBL1, SF3B2, MINDY2, CDK18, CEP68, SIRPB1, NME6, UPB1, CDC40, HMBOX1, KANK2, MED10, OSGEP, TMED7, ANKRD39, ASPM, PGM2, RPL36AL, PPP4C, TPSD1, NCS1, SLC9D1, EFHD1, SNRPA1, STK38L, MOCS1, MFAP1, SERPINF2, XAB2, PKN2, SF3B1, TMEM176B, ICOS, METTL25B, GFOD2, IK, PRPF8, CDCA8, NEK2, LRIF1, TMEM9B, SON, NCOA3, GPER1, FZD9, SH3GL3, SLITRK2, DHX8, RPA2, HNRNPK, NMRK1, SIT1, TRIM11, DONSON, CDC73, UBL5, CD274, JARID2, GCNT1, TMEM165, MED15, NPFFR1, ZNF207, IDH3G, PSMA2, KHDC1, CEACAM8, POLR2H, MPST, PSMB2, DGCR6, TNNI1, KRT86, KIF26A, DSTYK, MED4, LRP11, RTP4, SRMS, KAT5, DNAJC10, MRPL4, SNRNP200, APOC1, CHAF1B, STOX2, PTPN5, C3orf18, FBXO31, USPL1, POLR2I, CRISPLD2, VEZT, POLR1H, GSE1, ACSM5, ACRV1, FUBP1, POLR2B, MRPL36, ARPP21, OR5L2, LSM4, PCDHGA1, SIGLEC8, MED8, EIF3A, KIF1C, UTP11, SF3B4, TIMM13, RNASEH2C, CCDC8, CACTIN, GPATCH8, ZFP37, SF3A3, TMEM101, WASHC4, EXOSC10, TCFL5, ASB3, IKZF4, CCNB3, SERPINA10, DMWD, CHST7, MAPK8IP1, MAB21L2, MAST1, GPS1, LSM6, NUDT11, NDUFAF3, WNK3, SGK3, DPH2, RFC3, ATP6V1C1, NKAP, MED17, CLIC5, KNSTRN, KREMEN2, SCPEP1, CCNA2, SND1, POLA1, MYH15, PITPNM3, ZNF644, F9, FANCI, AIF1L, SOBP, PIK3R2, COPS7A, SERPINB6, ZGRF1, RBMX, SMIM8, LGALS14, MED6, CLSTN1, CCDC25, RPS6KA4, POLR3B, TMED3, UTP18, WIF1, CPEB1, PFKFB1, KIRREL2, CRNKL1, SDK2, SNX10, ODAM, POLR2D, ALKBH5, PIGM, DBNL, CCL2, XPO1, SLCO1A2, GPRC5C, CASP4, RO60, QRICH2, SCAP, MRPL14, RFC1, CST6, MED14, EFHC2, CCNL2, SLC8B1, DMAP1, PRMT8, PRPF31, SMR3A, YWHAQ, GPR162, INTS1, TM4SF4, VEPH1, RHOA, DMP1, IFT57, RAD51, BHMT2, CDK17, PHF5A, KRT81, RPTN, RPL26L1, IFIT2, ATM, TMEM53, ADH7, POMP, SNRPC, RFC2, PIP5K1A, VPS11, ZIC3, SF3A1, PAF1, SF3B6, KRT18, AJAP1, SFXN3, OR8B8, OSCAR, ATP6V1B2, MED21, CHCHD3, MCTP1, IL23R, ARSG, PSMD14, RFWD3, USE1, CEP78, GTF3C1, ATOSA, MINK1, MFGE8, PANK4, RBM25, SPRR3, SUGP2, CALCOCO2, FOXD1, IPO5, NANS, SWAP70, GNG5, HIRIP3, KCNJ3, MYBL2, RPS28, SCUBE1, PAX2, LRRC14, TMEM14C, HNRNPC, ZNF639, CELSR3, ERH, PSMB7, CIROZ, COMMD4, PCDHGA10, DDB1, OGDH, NUF2, RUNDC3A, WDR83OS, NGRN, POLR2G, SOX14, NAA40, CHRM5, ARMC2, RUVBL2, OPN3, ADGRG4, TMEM51, MED9, CLTCL1, SAR1B, FAM186B, ZNF79, RAP1B, FTHL17, CSTF2T, PFAS, CCL3, SIN3B, RPS6, G6PC3, LSM2, WBP11, RBM15, PALB2, IPMK, FBXW5, PABPN1, GPR84, ELP3, SOS1, PRKX, RFC4, ZC3H12A, CHIA, LRRC40, ALDH1L1, TROAP, MTNR1B, POLR1G, SNRPB, RSL24D1, ZNF219, USHBP1, BRCA2, STK35, MED31, HLA-DQA2, ZNF462, ATR, RBM15B, PSMC5, BRCA1, ELL, GAS1, RAD51B, EHMT1, NELFCD, SLC38A7, KIDINS220, MYL2, MED19, ERAP2, SLC24A3, RHNO1, DCUN1D2, DYNC2LI1, CISH, GSTM5, CLEC4E, FOXS1, STRC, KYAT3, ZNF574, MED27, ST6GALNAC2, HEMK1, PABPC1, SNW1, ARC, WEE1, SMR3B, PIK3C2G, ZNF226, MINDY1, CSNK1A1, LCN1, TTK, IFI6, CLVS1, SART1, POLR3F, GPX5, RBM26, SNRNP27, CUL1, ZCCHC14, LFNG, COA3, NDE1, FANCA, CD2AP
Column: NIHMS346925-supplement-23.xlsx-Sheet1-Suppl_Table_4_Data_for_Ambion_siRNAs_screened_against_candidate_HR_mediators
Caption: Ambion Silencer Select library targeting 467 candidate mediators (3 siRNAs / gene) (Supplementary Information, **Table S4**)

Genes (235): RND1, KRTAP10-4, IFT56, DDX17, UCHL5, ILKAP, STAT4, TIMM10, IL17D, CUL3, DCLK1, ESYT2, NOP10, SMAD5, OR2F1, SHQ1, GALP, P2RY12, DDI2, MYOF, B3GNT4, EQTN, BRPF1, CD200R1, BTN2A2, ZRSR2, DISP3, CEMIP, ECE2, BNIPL, STARD3, ABHD12B, COG6, ENOX1, DAZ4, PDZRN4, PRTFDC1, SZT2, DOCK10, PREX1, SPPL2B, GPR171, FZD4, RIGI, AOX1, ATP8A1, CREB3L3, GNAT1, TMEM230, PSMG2, TSG101, DNAH5, FRZB, PCDHGA11, DQX1, RGS12, RCOR1, HTRA2, PNLIP, CYP2A6, NOPCHAP1, PTGER3, NOX5, TAF1, NMRAL1, ACTR5, SERPINB7, ASMTL, TADA1, UIMC1, PGR, YIPF3, PRKACA, BRAP, SGCZ, GDF5, UPK3A, PPME1, MPP2, SLC23A2, MTRES1, SPATA31A7, APOH, MAP10, TAAR8, OTUD7B, MAP3K19, LYSMD4, CYRIA, GLS2, OR51E2, PAQR3, HMCES, ANK3, ITGA6, PCSK1N, DTX2, ADRA1B, RUFY2, ZMYM1, RADX, SMAD1, MEF2A, ROM1, LGR4, MPI, ARID1A, PPP1R15A, CEP55, H2AC6, GPR82, ABHD17B, GNAZ, SLCO1B1, AMZ2, CALML5, PFKFB4, TNIK, STRN, FABP5, CYP2A7, TRAF3, APLN, REV3L, LDHC, MGA, EXOSC5, SMIM11, TERT, MAPK8, GLP2R, BIRC2, P2RY6, OR2L13, TMEM242, NAMPT, ATP8B1, NIT2, SLC10A2, SMIM12, ADORA2B, TMEM132B, COMMD2, MYO5C, CFAP44, KLHL27, APOBEC3B, NDUFB4, LMOD3, C1QB, TAF5L, GPR173, ECPAS, CDC42BPB, ECM1, VAMP3, TM4SF19, KCNJ8, CASP7, NSL1, OR4D1, FAM241A, OR5P3, ACOT13, LMNB2, TH, TTI2, OR2B2, POLE, GRAMD1B, SRPK1, ATRN, ITGAV, PDE10A, SLC25A6, P2RY8, PDE1B, MC4R, CAMP, UGGT1, NDUFAF7, MTNR1A, CSNK2A1, SLC30A2, CD209, N4BP2, AQP4, ANKRD28, IP6K2, TAS2R16, MCCC1, ZNF234, GPR17, GRIA2, ATP5MF, PIGN, CMPK1, SLF2, DEF6, RTRAF, MTPAP, TIAM2, UNC45B, TRAF3IP3, PITPNM2, PPP2R1A, MIF4GD, CGRRF1, RUNDC3B, TLX2, MRAS, CCNY, PANK1, APOBEC3F, STARD7, C8orf33, LRRC47, TAF1L, DHODH, OR1D4, MCM3, ARFGEF3, MRPS6, LIPC, INTS13, CACYBP, ZDHHC9, NR2C2AP, PEX14, UBE2Q1, TLE6, RGS7, LACTB2, NAT14, ERAP1
Column: NIHMS346925-supplement-22.xlsx-Sheet1-Suppl_Table_3_Rescreen_data_for_deconvolved_Dharmacon_siRNAs_against_candidate_HR_suppressors
Caption: were identified (Supplementary Information, Table S1). We extended the list of candidate mediators by 1**3**

Genes (601): RPL6, ARMCX6, EIF3A, NAA40, SIT1, RNF115, SUGP2, CHCHD3, LRIF1, C3orf18, EIF3L, CIROZ, PSMA7, RAD51, HYAL4, CHST7, RUVBL2, RUVBL1, IFIT2, KYAT3, POLR2F, PAFAH1B1, CUL1, SART1, FUBP1, GSE1, LGALS14, ROR2, PRKX, CLDN2, LSM6, FBXO31, SIRAL2, RIMS4, CACTIN, BARD1, CCDC8, ADGRG4, TSKU, CD2AP, MED15, INTS2, MFAP1, HTR4, LRRC14, SALL1, RO60, WASHC3, PAX2, LYAR, TIMM13, WDR83OS, RNF44, CYTH4, RAD51B, FBXW5, SNU13, SMR3B, RFC1, TPSD1, ACIN1, FANCA, NUP205, OR5L2, SIRPB1, CPEB1, ATM, MED28, SCAP, DBNL, CPSF1, SDK2, MAP2K6, METTL25B, MPV17L, PGAM2, GPATCH8, RPS9, RRP15, SCUBE1, GSDMC, RPH3A, WRAP53, SAR1B, ZNF639, KRT86, RHNO1, NGRN, SLC24A3, RSL24D1, PSMA5, ZNF462, NUF2, PRPF31, SMU1, ARPP21, NAGPA, TMED3, SOS1, STK35, PABPC1, ATOSA, AVPR1B, SF3B2, HAPSTR1, SNRNP200, TRIM11, HEMK1, PSMB2, PLCB1, PSMB3, UPB1, RPL14, RPL36, ANXA13, ANKFY1, RPA2, CLTCL1, ZNF541, EFHD1, SLC38A5, LRP11, CCNL2, PLCL2, CD274, IFI6, CISH, MIA2, TRIP11, LUC7L3, DYNC2LI1, RPS28, ZNF79, CHIA, TMEM51, NELFCD, ALDH1L1, BTBD10, PBK, RPL26L1, RBM22, SF3A3, RBMX, KIF1C, RBM15B, CLK2, ATR, SNRPD2, MFGE8, S1PR4, UTP11, SUPT6H, SND1, DACT1, POLR2D, PEX5L, PSMC5, DSTYK, NCOA3, RAP1B, IKZF4, ALG1, RPL13A, SLU7, ADH7, POLR3B, SULT1A2, PFKL, PI4K2B, PGM2, TMEM9B, DES, TASP1, WWP2, XPO1, ELL, WDR26, GPS1, APEX2, LSM2, SLC1A7, COPS7A, SF3A1, CDC73, MAP1S, ZNF324, BRCA1, CST6, MINK1, PANK4, NDUFAB1, MAP2K5, MYH15, TMEM11, MED27, ZMYND8, IDH3G, MED8, EPCIP, RECQL4, GPX5, ZNF226, LUC7L2, ZNF319, POLR3F, CFAP92, ERH, NKAP, CCDC7, RFWD3, GRIP2, R3HDML, ZNF644, CLEC4E, G6PC3, SPRR3, ERAP2, SF3B4, GPRC5C, SRMS, WIF1, SMIM8, L2HGDH, NDUFAF3, CDK18, GCNT1, ZC3H12A, MYL2, CSTF2T, RBM26, MARCHF5, TMEM131L, SMR3A, CEACAM8, ANKRD39, ATP6V1B2, KIDINS220, BRCA2, CDK17, POLR2B, AIF1L, NPFFR1, KREMEN2, IPMK, PTGFR, PPP1R1B, CLCN7, RPL37A, CLPTM1L, PABPN1, INMT, RFC4, OSCAR, GAS1, RFC2, KNSTRN, STOX2, CCNB3, ZCCHC14, SCPEP1, PARP16, QRICH2, NEK11, ZNF571, PIP5K1A, TAOK1, HTR1A, POLR1G, RUNDC3A, MAP9, FOXD1, RASIP1, KIRREL2, SOBP, SNW1, ASPM, GPR158, SLITRK2, RBMY1A1, SEMA3G, PFKFB1, TROAP, TRMT1, IGFBP4, SMN2, CD207, CCDC134, ALKBH5, RNH1, CHCHD5, DKK3, PHF5A, LSM4, DRC11, VEPH1, ZNF490, DUS3L, ODAM, POLR2H, SH3GL3, CCNA2, NANS, CHAF1B, ZFYVE26, CCDC170, PGD, MED19, FTHL17, PSMB1, PTPN22, ZFP37, PALB2, CFAP263, MRPL14, SLCO1A2, PKN2, ANKRD40CL, TMEM101, FRAT1, KCNJ3, SLC25A23, TMEM53, SLC8B1, CCDC51, MCTP1, PSMD14, POFUT1, RNF17, MRPL4, TMEM14C, RAP1GDS1, SWAP70, USE1, POLR2I, DDA1, FZD9, TMEM161A, SNRNP27, GSTM5, CCDC25, FOXS1, MRGPRF, RBMS3, RBM15, HLA-DQA2, MLNR, TCFL5, ASB3, PITPNM3, WASHC4, DNAJC10, SNRK, NXF1, GTF3C1, CBX7, IPO5, MYORG, GNG5, DHX8, SERHL2, KANK2, ARC, ISCU, UTP18, CEP68, STK16, RFC3, C1orf122, RNASEH2C, PSMB4, COA3, MRPL36, PIGM, MPST, SERPINF2, RPTN, CASP4, NMRK1, CSNK1A1, MED10, IFT57, SNRPA1, FDPS, HNRNPK, SUPT5H, RPL11, ATP12A, RBBP8, PRMT8, PPP4C, RPL5, MED4, SF3B3, SF3B5, APPL1, SRRM2, APOC1, ST6GALNAC2, INTS1, C9, RPL36AL, ABTB1, JMJD6, PYY, SGK3, POLR2E, ARL14, MINDY1, CHRM5, TTK, SIGLEC8, TRIM17, ZMYM2, NCS1, PSMA2, ICOS, ARFGAP2, SF3B1, HMBOX1, GPER1, MINDY2, CELSR3, LFNG, MTCL1, CRISPLD2, PIGK, ZNF219, WEE1, PIK3C2G, DDB1, PAF1, EXOSC1, AS3MT, ARMC2, PCDHGA10, SNRPB, FAM186B, NEK2, CLSTN1, C19orf25, WNK3, DMWD, STRC, ZNF574, NUDT9, OR8B8, F9, RPS6, BRF1, KRT18, ZGRF1, TMEM43, HNRNPC, LCN1, PTPN5, DCUN1D2, MTNR1B, PSMB7, RTP4, UGT1A7, MARCHF2, GPR84, IFT172, OPN3, ISY1, ZCCHC2, MED14, RGS11, POLR1H, LRRC40, ELAPOR2, CYP39A1, PLCG2, GPR35, PSAT1, SF3B6, GFOD2, MYBL2, SOX14, DCTN3, SLC9D1, RPS6KA4, KRT81, MAST1, IL23R, MED6, ICE1, OSGEP, SERPINA10, TMED7, UPK1A, SETD5, AJAP1, SON, GPR19, MED1, OPN1SW, MED9, SIN3B, TTLL4, CRNKL1, FANCI, USPL1, SFXN3, BHMT2, PEMT, LPGAT1, TM4SF4, CEP78, CCL3, CDCA8, RBMS1, PRPF6, DPH2, PCDHGA1, MED31, ELP3, KIF26A, MAB21L2, RBM25, EXOSC10, UCK1, PSMB5, VEZT, JPH1, MED21, MED17, PRPF8, TMEM186, GPR21, POMP, ATP6V1C1, USHBP1, GPR162, PSMB6, TNNI1, NOX4, SERPINB6, MAPK8IP1, WDR75, ZMYND10, PRPF18, KAT5, PSMA1, ZNF207, ACRV1, EFHC2, MOCS1, ZNF512B, PIK3R2, NME6, MAEA, CDC40, CCL2, HIRIP3, TMEM165, COMMD4, NDE1, DMAP1, SDHB, MYL6, CD3E, AFG3L2, SH3BGRL3, POLR2G, VPS11, CALCOCO2, MEPCE, WBP11, CCNYL1, JARID2, OGDH, PSMD7, XAB2, EHMT1, STK38L, CDC42EP2, KIZ, PFAS, SNX10, RHOA, TRMT2A, DGCR6, ARSG, KHDC1, TMEM176B, DONSON, ZIC3, DMP1, NUDT11, SNRPC, KLF11, RPL18A, POLA1, UBL5, YWHAQ, IK, SF3A2, MISP, PSMD8, CLIC5
Column: NIHMS346925-supplement-21.xlsx-Sheet1-Suppl_Table_2_Rescreen_data_for_deconvolved_Dharmacon_siRNAs_against_candidate_HR_mediators
Caption: from the screen were defined as siRNA pools that decreased or increased relative HR >**2**

Genes (14): SNU13, CEP55, RAP1B, PPP1R15A, PHF5A, DDA1, HIRIP3, UBL5, MIF4GD, RBMX, ABHD12B, BRPF1, DDX17, USPL1
Column: NIHMS346925-supplement-24.xlsx-Sheet1-Suppl_Table_5_GFP_fusion_proteins_evaluated_for_localization_after_microirradiation_by_UV_laser
Caption: fusions of 22 candidates and evaluated each for relocalization after DNA damage (Supplementary Information, **Table S5**)

Paper: PMC3290715
